Source: Rummagene, which extracts columns of genes from supplementary tables. Genes are given as human symbols even where the study used another organism, and not in the table's order.

Genes (13): OR10R2, OR51C1, OR10H4, OR5BS1, OR10AG1, OR4F5, OR4F17, OR2I1, OR52K1, OR7E24, OR5D3, OR4Q3, OR2V1
Column: 12864_2020_6583_MOESM4_ESM.xlsx-Sheet1-Unnamed_8
Caption: We identified 47 mouse OR transcripts (from 41 genes) satisfying these criteria (Supplementary File **3**)  Additional file 4 Supplementary File 3 | List of curated human and mouse split OR genes

Paper: PMC7055050
